Paper: PMC11714414
Source: Rummagene, which extracts columns of genes from supplementary tables. Genes are given as human symbols even where the study used another organism, and not in the table's order.

Column: mmc1.docx-0-Chr
Genes (7): ATXN2, BAG3, CDKN1A, CELSR2, FTO, KLHL3, LPA
